Source: Rummagene, which extracts columns of genes from supplementary tables. Genes are given as human symbols even where the study used another organism, and not in the table's order.

Genes (9): CYP24A1, TGFB1, SOD2, DRD5, ITGB3, VDR, DRD1, SOD1, F5
Column: fcvm-11-1388025.nxml-Table_1-Cluster

Genes (15): NOS3, C1QTNF1, GRK2, CAV1, KCNIP1, BMP7, IL1B, CYP27B1, SERPINE1, CYBA, EDN2, DNM2, PRKG1, KCNA1, EDN1
Column: fcvm-11-1388025.nxml-Table_1-94_98

Genes (14): RPS6KB1, TNFSF13B, CYP27B1, C4B, POU2F2, LY96, FCN2, C3, MYD88, KRT1, TNFRSF13C, VSIG4, FCN3, ACTN3
Column: fcvm-11-1388025.nxml-Table_1-342_348

Genes (19): PRKCE, CYCS, TM7SF2, RAN, HDAC2, SOD1, TNFSF10, DRD4, VDR, DRD3, NOTCH1, CYP27B1, REST, FGB, C1S, SMAD3, TNFRSF1A, IRS1, GLUL
Column: fcvm-11-1388025.nxml-Table_1-422_433

Genes (12): S100A9, INS, TNF, CALR, CYP27B1, CCL5, NFKB1, APOA1, BMP2, AKT1, BMAL1, TXNIP
Column: fcvm-11-1388025.nxml-Table_1-580_596

Genes (7): AGT, ITGB3, PPARG, NFKB1, SREBF2, TNF, TGFBR1
Column: fcvm-11-1388025.nxml-Table_1-702_709

Genes (20): BMP2, EDN1, PDIA3, ZNF580, S100A9, CYP27B1, FGF1, RIPK1, TNF, NFKB1, CCL5, CAV1, SLIT2, IL1B, IGF1, FOXO3, SERPINE1, CD58, SREBF2, FCN1
Column: fcvm-11-1388025.nxml-Table_1-726_730

Genes (27): TNF, GPLD1, NCOA3, IL33, SERPINC1, IL1RN, LTA, NFKB1, TNFAIP3, IL1B, IKBKB, TIMP2, CYP27B1, IL18, SELE, KRT10, SELP, BECN1, FGF1, S1PR3, PDIA3, IL2RA, APOA1, CFL1, TRAF6, SOSTDC1, SAG
Column: fcvm-11-1388025.nxml-Table_1-731_745

Genes (20): RIPK1, IL33, CAPN1, TNF, RELA, AGTR1, IKBKB, BECN1, CD40, PDIA3, APOA1, RBP4, TRAF6, CD86, NFKB1, PPARG, GRB2, CASP8, VAV1, TGFB1
Column: fcvm-11-1388025.nxml-Table_1-746_779

Genes (11): LTA, IL1A, IL6R, IRAK2, OSMR, IL6, TNF, AGER, NOS3, IL1B, IL18
Column: fcvm-11-1388025.nxml-Table_1-780_788

Genes (6): CFHR5, DHCR24, LBR, CYP27B1, TM7SF2, VDR
Column: fcvm-11-1388025.nxml-Table_1-789_795

Genes (18): CYP24A1, PTS, SPR, CYP27B1, REST, ATG5, MTOR, TM7SF2, MAPK1, PTEN, NOTCH1, PLG, PALM, LBR, PC, DHCR24, CAMP, IRS1
Column: fcvm-11-1388025.nxml-Table_1-1_055_1_061

Genes (93): SPI1, PPARA, SREBF2, BMP2, NCOA2, F7, PRKCA, FOXA1, ANGPTL4, PIP4K2A, L3MBTL1, PPARG, IGF1, TIAM1, FOXO3, DVL1, CYP27B1, HAND1, HEY1, NR1D1, ETS1, MTA1, LAMP2, EDN1, FYN, CAV1, NME1, RPS6KB1, DRD3, DDIT3, ID1, HEY2, FADS1, IGF2, HDAC1, MAPK7, SERPINA4, GFI1, NR1D2, S100A8, STUB1, IRS1, PRKCE, THBS1, RORA, GRB10, AGER, S100A9, CAPN3, ATF4, ALOX15B, PRKAB2, ERFE, PRDM16, GRB14, SLC27A5, PER2, PPARGC1A, GPX1, WLS, NR1H3, EDN3, KNG1, SIRT1, NAXD, SLIT2, AKT1, FABP1, NFKB1, ECD, CSF3, GCM2, PDK2, PDPK1, C1QTNF3, SREBF1, KLF4, FZD6, INSR, APOA1, BMAL1, ACACA, BTRC, ALOX15, FASN, NAMPT, TNFAIP6, FGF2, BAIAP3, HCLS1, CCL5, PTPRJ, PIAS2
Column: fcvm-11-1388025.nxml-Table_1-1_255_1_264

Genes (8): PDIA3, EMD, ABCG1, INSR, SMAD2, TGFB1, SMAD3, MAPK1
Column: fcvm-11-1388025.nxml-Table_1-1_519_602

Genes (12): EDN3, TCF21, GRB2, CFLAR, NRP1, MET, VDR, SMAD3, PLA2G7, CTNNB1, SOD2, NOTCH1
Column: fcvm-11-1388025.nxml-Table_1-1_795_1_806

Genes (11): MAPK1, CFLAR, CYP27B1, TCF21, TCF7, TNFRSF1A, SMAD3, SMAD2, PTPN1, AKT1, NOTCH1
Column: fcvm-11-1388025.nxml-Table_1-1_985_1_990

Genes (13): DNMT3B, CDK6, MAPK1, NOTCH1, CAV1, TNFRSF1A, ZEB2, DDAH2, DDAH1, PROC, CYP27B1, CFLAR, VDR
Column: fcvm-11-1388025.nxml-Table_1-2_128_2_137

Genes (20): IGF2, THPO, EPCAM, SMAD3, MAPK1, CYP27B1, PTK2B, CX3CR1, EPO, IGF1R, CCL21, TNFSF4, CYP24A1, HHEX, AKT1, PLAU, SMAD7, MTOR, TGFB1, IDO1
Column: fcvm-11-1388025.nxml-Table_1-2_349_2_357

Genes (91): EDN1, ELAVL1, IL23A, CASP7, INS, FUT7, EIF4EBP1, UBC, CCR6, PTPN6, BMPR1A, PTPN1, SERPINE1, RPS6KB1, CD1C, CDK1, CDC42, INSR, IRS1, CFL1, PARN, TRAF6, FLT1, RIPK1, TGFB1, SLIT2, CYP27B1, S100A9, NOTCH1, SMAD3, SOD2, TLR3, MTOR, TSC1, AKT1, AGT, CD1D, TNFRSF1A, CDK4, PPARG, ATG5, FSCN1, BMP7, CCL21, HRAS, HDAC2, CFLAR, CANX, TGFBR1, DNMT1, RAG2, RELB, MYD88, CTNNB1, E2F1, FRS2, KL, IGF1, SMAD2, TNFSF11, BMP2, MYLK, MDM2, EZH2, DRD3, TNFSF4, PIK3CA, GRB2, VDR, GLUL, TCF7, RELA, CDK6, DHCR24, TLR2, APCS, GSN, BMAL1, HSPB8, ITGB3, IGF2, PDIA3, BECN1, F3, CAST, FYN, CDKN2A, CREB1, PTK2B, CCR7, FGF1
Column: fcvm-11-1388025.nxml-Table_1-2_928_2_936

Genes (47): IL2RA, BTRC, DHCR24, CTSD, CASP8, DDAH1, CFLAR, BCL2L11, CYP27B1, RIPK1, FGF1, DNMT1, DRD3, AGER, CDK6, SOD2, INSR, SMAD2, TNFSF10, OCLN, GRB2, PPARG, DRD4, CASP7, PARN, MAP2K1, EDN1, MAPK1, RAG1, AXL, NFKB1, CDKN1A, TANK, IGF2, PTK2B, TNFRSF1A, BCL2L1, PDIA3, DDAH2, IGF1, RPS6KB1, TRAF6, MCOLN3, DFFA, MT-CYB, SREBF2, PTPN6
Column: fcvm-11-1388025.nxml-Table_1-2_946_3_049

Genes (55): PDIA3, DRD4, ATG5, ADGRA2, CFLAR, PTEN, PALM, SMAD2, SMAD3, CYP27B1, PTPN1, AKT1, CDH2, CYP24A1, INSR, PLG, VDR, BMP7, CDK6, CYBB, DRD5, CDK4, DNMT3A, DRD1, SOD2, APCS, CD40, TACSTD2, PLCB2, TNFSF10, ZEB2, GSN, MAPK1, DRD3, EDN3, PTS, PROC, BMAL1, HDAC2, FRS2, AXL, TGFB1, IDO1, NOTCH1, FLT1, DNMT1, TLR2, TNFSF4, PCBP4, NF2, BMPR1A, TGFBR1, RAG1, PLAT, CD47
Column: fcvm-11-1388025.nxml-Table_1-3_096_3_143

Genes (20): NLGN1, FGF2, AKT1, RPS6KB1, PDIA3, THBS1, RAC1, SRF, TIAM1, DLG4, MDM2, C2, CASP8, VTN, FZD2, PRKCA, TGFA, MERTK, MMP14, BAIAP2
Column: fcvm-11-1388025.nxml-Table_1-3_401_3_470

Genes (28): RELA, IL18, CCR3, MAPK1, BECN1, PTK2B, CCL5, STAT3, IL1B, EDN1, JUN, HPCA, IL6R, ABCA1, CFL1, HDAC1, MKKS, IL6, EDN2, RPS6KB1, HAMP, IL1RN, AKT1, PDIA3, CTF1, CTSD, IL1A, MCOLN3
Column: fcvm-11-1388025.nxml-Table_1-3_620_3_633

Genes (11): CTSD, GAPDH, PCBP1, PKM, PDIA3, G6PC1, LIPG, ENO1, ACTN3, ATG5, PCBP2
Column: fcvm-11-1388025.nxml-Table_1-3_648_3_663

Genes (20): DRD3, DRD5, DRD1, GLUL, MSN, RAP1B, IDO2, IL23A, CYP27B1, IDO1, CYP24A1, DRD4, GC, CSF2, AFDN, PC, RAG1, NPS, VDR, ALDOB
Column: fcvm-11-1388025.nxml-Table_1-3_766_3_775

Genes (31): WNT9B, PTGER4, WNT2, CREB1, FOXO3, NOG, FGF13, FYN, IL7, PTK2B, NFATC4, CAPN1, WNT3, PIN1, MAPK14, CREBBP, FZD1, PTGER2, MMP26, BMAL1, GSK3B, MMP15, ARG1, GLI3, HES1, PPP1CC, GREM1, BMP4, PRKCH, PDIA3, CTSD
Column: fcvm-11-1388025.nxml-Table_1-4_041_4_061

Genes (18): BMAL1, CDK6, TLR2, SOD1, TGFB1, DRD3, PTEN, CYBB, AKAP8, DRD4, GLUL, MTOR, PDIA3, HRAS, ATG5, CFLAR, DRD1, MAX
Column: fcvm-11-1388025.nxml-Table_1-4_460_4_495

Genes (13): UBC, TM7SF2, DNMT3B, INSR, DHCR24, EDN3, DNMT3A, AKT1, IGF2, LBR, ECH1, CYP27B1, DRD3
Column: fcvm-11-1388025.nxml-Table_1-5_106_5_116

Genes (31): DDAH2, SMAD3, CDK4, TGFB1, NOTCH1, TNFSF11, CAD, MAPK1, NT5M, CLDN1, CFLAR, SDS, NT5E, NT5C, DDAH1, GLUL, AXL, RAN, GSN, HDAC2, PROC, CAT, VDR, DNMT3B, REST, SOD1, DRD4, FLT3, TNFRSF11A, DNMT3A, TJP2
Column: fcvm-11-1388025.nxml-Table_1-6_008_6_017

Genes (28): NT5E, CYCS, AXL, ATG5, DDAH2, PTEN, NOTCH1, DDAH1, GSN, SOD1, TNFSF11, TGFB1, AKT1, MTOR, DNMT3A, CTNNB1, SOD2, SMAD3, DRD4, NRP1, HDAC2, DNMT3B, TNFRSF1A, REST, TNFSF10, CDK4, GRB2, MAPK1
Column: fcvm-11-1388025.nxml-Table_2-Protein_network_overlaps_of_clusters_7_117_7_158_580_611_1_255_1_268_1_990_1_995_and_6_008_6_017

Genes (50): EDN1, CD86, RBP4, S1PR3, SELP, PPARG, CFL1, IL33, TIMP2, SELE, PDIA3, CAPN1, AGER, TNF, CD58, SREBF2, SLIT2, CASP8, TGFBR1, IL1B, LTA, SAG, IKBKB, S100A9, RIPK1, CCL5, CAV1, IGF1, RELA, TRAF6, CYP27B1, SERPINC1, AGTR1, ZNF580, SERPINE1, FOXO3, APOA1, BECN1, TGFB1, VAV1, TNFAIP3, IL1RN, ITGB3, IL18, NFKB1, GRB2, CD40, IL2RA, FGF1, BMP2
Column: fcvm-11-1388025.nxml-Table_3-A

Genes (19): RPS6KB1, TGFA, AKT1, MMP14, TIAM1, FZD2, MDM2, MERTK, DLG4, VTN, THBS1, PDIA3, FGF2, BAIAP2, ABCA1, PRKCA, CASP8, RAC1, SRF
Column: fcvm-11-1388025.nxml-Table_4-3_620_3_633

Genes (10): BMP7, F5, DRD1, SOD2, ITGB3, DRD5, SOD1, VDR, CYP24A1, TGFB1
Column: Table1.xlsx-Sheet1-Unnamed_1

Genes (15): CAV1, C1QTNF1, KCNIP1, ACTN3, NOS3, DNM2, SERPINE1, CYP27B1, EDN2, IL1B, EDN1, CYBA, KCNA1, PRKG1, GRK2
Column: Table1.xlsx-Sheet1-Unnamed_2

Genes (14): C1S, C4B, FCN2, VSIG4, C3, MYD88, LY96, RPS6KB1, TNFRSF13C, POU2F2, KRT1, TNFSF13B, CYP27B1, FCN3
Column: Table1.xlsx-Sheet1-Unnamed_3

Genes (19): VDR, DRD4, IRS1, PRKCE, TNFRSF1A, AKT1, DRD3, TNFSF10, REST, RAN, NOTCH1, CYP27B1, TM7SF2, CYCS, SMAD3, GLUL, HDAC2, FGB, SOD1
Column: Table1.xlsx-Sheet1-Unnamed_4

Genes (13): TXNIP, APOA1, CCL5, TNF, S100A9, CALR, AKT1, BMP2, CYP27B1, AGT, BMAL1, INS, NFKB1
Column: Table1.xlsx-Sheet1-Unnamed_5

Genes (7): TGFBR1, NFKB1, CYP27B1, PPARG, SREBF2, ITGB3, TNF
Column: Table1.xlsx-Sheet1-Unnamed_6

Genes (21): FCN1, NFKB1, SERPINE1, SREBF2, CYP27B1, FOXO3, EDN1, IL1B, BMP2, CCL5, PDIA3, RIPK1, ZNF580, S100A9, TNF, SLIT2, IGF1, FGF1, BECN1, CAV1, CD58
Column: Table1.xlsx-Sheet1-Unnamed_7

Genes (27): IL1RN, S1PR3, SELE, AGTR1, IL1B, IL18, SELP, PDIA3, LTA, GPLD1, KRT10, CYP27B1, IL2RA, TRAF6, APOA1, NCOA3, FGF1, IL33, TNFAIP3, NFKB1, SAG, IKBKB, SOSTDC1, TNF, TIMP2, SERPINC1, CFL1
Column: Table1.xlsx-Sheet1-Unnamed_8

Genes (20): CD40, IKBKB, VAV1, GRB2, CASP8, RIPK1, TRAF6, APOA1, AGER, BECN1, NFKB1, CAPN1, RBP4, TNF, PPARG, PDIA3, RELA, IL33, CD86, TGFB1
Column: Table1.xlsx-Sheet1-Unnamed_9

Genes (11): OSMR, IL6R, NOS3, LTA, IL1A, IL1B, CFHR5, IRAK2, IL6, IL18, TNF
Column: Table1.xlsx-Sheet1-Unnamed_10

Genes (6): CYP27B1, DHCR24, TM7SF2, CYP24A1, VDR, LBR
Column: Table1.xlsx-Sheet1-Unnamed_11

Genes (18): SPR, CYP27B1, ATG5, AKT1, LBR, MAPK1, NOTCH1, PTS, PC, IRS1, PLG, MTOR, PALM, CAMP, TM7SF2, PTEN, DHCR24, REST
Column: Table1.xlsx-Sheet1-Unnamed_12

Genes (93): PIAS2, CSF3, RPS6KB1, ECD, PDPK1, NAMPT, FASN, CAPN3, NR1H3, CYP27B1, TNFAIP6, CAV1, STUB1, SREBF2, ABCG1, PPARA, BMP2, F7, MTA1, FZD6, NR1D2, NAXD, HAND1, DDIT3, PTPRJ, AGER, HEY1, TIAM1, ATF4, ETS1, FYN, IGF2, HCLS1, NME1, FOXO3, C1QTNF3, SREBF1, KLF4, PPARGC1A, NFKB1, ALOX15, PRDM16, MAPK7, KNG1, FGF2, SLC27A5, RORA, NR1D1, FABP1, SLIT2, GRB10, ANGPTL4, THBS1, L3MBTL1, NCOA2, ACACA, PER2, CCL5, GCM2, IGF1, BAIAP3, HDAC1, BTRC, S100A9, SERPINA4, GFI1, EDN3, WLS, EDN1, LAMP2, IRS1, PPARG, APOA1, PIP4K2A, PRKAB2, PRKCE, DRD3, HEY2, PDK2, INSR, S100A8, FOXA1, ID1, ERFE, SIRT1, PRKCA, BMAL1, DVL1, GPX1, FADS1, ALOX15B, GRB14, SPI1
Column: Table1.xlsx-Sheet1-Unnamed_13

Genes (8): TGFB1, INSR, PDIA3, EMD, SMAD2, SMAD3, CFLAR, MAPK1
Column: Table1.xlsx-Sheet1-Unnamed_14

Genes (12): MET, SMAD3, AKT1, CTNNB1, TCF21, VDR, PLA2G7, GRB2, NRP1, NOTCH1, SOD2, EDN3
Column: Table1.xlsx-Sheet1-Unnamed_15

Genes (11): TCF21, PTPN1, SMAD3, NOTCH1, MAPK1, TCF7, TNFRSF1A, CDK6, CYP27B1, SMAD2, CFLAR
Column: Table1.xlsx-Sheet1-Unnamed_16

Genes (13): NOTCH1, CYP27B1, CFLAR, DDAH1, TNFRSF1A, CAV1, DDAH2, MAPK1, VDR, DNMT3B, PROC, AKT1, ZEB2
Column: Table1.xlsx-Sheet1-Unnamed_17

Genes (21): PTK2B, PLAU, MAPK1, EPO, SMAD7, AGT, CCL21, CYP24A1, CX3CR1, SMAD3, EPCAM, CYP27B1, HHEX, MTOR, IGF2, TNFSF4, THPO, TGFB1, IDO1, IGF1R, AKT1
Column: Table1.xlsx-Sheet1-Unnamed_18

Genes (92): BMP2, RAG2, CREB1, PIK3CA, ITGB3, CDKN2A, DHCR24, UBC, FLT1, CAST, MYD88, RELB, SLIT2, SERPINE1, RELA, SOD2, TRAF6, TSC1, CDK1, CDK6, RIPK1, CANX, MDM2, FYN, CDK4, E2F1, TNFRSF1A, CASP7, VDR, TLR3, CCL21, FGF1, DNMT1, HDAC2, FUT7, TCF7, BECN1, CTNNB1, SMAD3, MYLK, MTOR, CCR7, PARN, AKT1, EDN1, NOTCH1, CFLAR, RPS6KB1, CD1D, INSR, EZH2, GLUL, BMP7, EIF4EBP1, IRS1, CCR6, IL23A, F3, AGER, IGF2, FRS2, KL, HSPB8, INS, BMAL1, IGF1, DRD3, S100A9, PPARG, TNFSF11, TLR2, PTPN1, BMPR1A, PTPN6, TGFB1, CFL1, FSCN1, CYP27B1, CD1C, CDC42, PTK2B, GRB2, TGFBR1, HRAS, ATG5, TNFSF4, SMAD2, ELAVL1, APCS, PDIA3, AGT, GSN
Column: Table1.xlsx-Sheet1-Unnamed_19

Genes (49): BTRC, BCL2L1, MAPK1, IL2RA, CASP7, RAG1, TRAF6, SREBF2, CASP8, EDN1, CYP27B1, AXL, MT-CYB, PPARG, DFFA, SOD2, CDK6, MCOLN3, CFLAR, AKT1, RIPK1, INSR, DDAH2, IGF1, GRB2, DNMT3L, PTPN6, NFKB1, DRD4, DRD3, RPS6KB1, BCL2L11, IGF2, MAP2K1, TANK, NEDD4L, CTSD, FGF1, PTK2B, SMAD2, DNMT1, TNFRSF1A, PDIA3, CDKN1A, DDAH1, TNFSF10, OCLN, DHCR24, PARN
Column: Table1.xlsx-Sheet1-Unnamed_20

Genes (56): GSN, PLG, PROC, PDIA3, CDK4, SOD2, TNFSF10, DNMT3A, CYBB, HDAC2, APCS, BMAL1, CD47, SMAD2, TLR2, TNFSF4, PTPN1, PTS, VDR, PCBP4, CD40, CYP27B1, EDN3, ZEB2, FLT1, DRD1, DRD5, IDO1, DRD3, PALM, DRD4, CDH2, RAG1, ATG5, TGFBR1, NOTCH1, FRS2, TGFB1, BMPR1A, BMP7, NF2, SMAD3, AKT1, PLCB2, NEDD4L, TACSTD2, PLAT, ADGRA2, DNMT1, CFLAR, CYP24A1, MAPK1, CDK6, AXL, INSR, PTEN
Column: Table1.xlsx-Sheet1-Unnamed_21

Genes (21): NLGN1, TGFA, MDM2, PDIA3, VTN, RAC1, MERTK, AKT1, C2, FZD2, DLG4, MMP14, TIAM1, SRF, CASP8, BAIAP2, FGF2, RPS6KB1, ABCA1, PRKCA, THBS1
Column: Table1.xlsx-Sheet1-Unnamed_22

Genes (28): RELA, HPCA, RPS6KB1, EDN1, BECN1, CCL5, IL6, JUN, CTF1, MCOLN3, HDAC1, EDN2, CCR3, IL18, PTK2B, PDIA3, ACTN3, STAT3, IL1RN, IL1B, AKT1, CTSD, IL1A, HAMP, IL6R, MAPK1, MKKS, CFL1
Column: Table1.xlsx-Sheet1-Unnamed_23

Genes (11): PKM, LIPG, PDIA3, ATG5, ENO1, CTSD, PCBP2, G6PC1, ALDOB, PCBP1, GAPDH
Column: Table1.xlsx-Sheet1-Unnamed_24

Genes (20): DRD4, CYP27B1, PC, RAP1B, GC, AFDN, BMAL1, RAG1, IDO1, VDR, DRD5, IDO2, DRD1, GLUL, NPS, MSN, IL23A, CSF2, DRD3, CYP24A1
Column: Table1.xlsx-Sheet1-Unnamed_25

Genes (31): FOXO3, CTSD, FYN, GLI3, FGF13, AKAP8, MAPK14, PIN1, PPP1CC, NOG, IL7, PRKCH, CREBBP, HES1, PTGER4, PTGER2, FZD1, ARG1, GSK3B, WNT9B, PTK2B, CAPN1, MMP26, WNT3, WNT2, BMP4, CREB1, GREM1, NFATC4, MMP15, PDIA3
Column: Table1.xlsx-Sheet1-Unnamed_26

Genes (19): CDK6, PTEN, CYBB, HRAS, AKT1, TGFB1, MTOR, PDIA3, DRD4, DRD1, DRD3, MAX, BMAL1, TLR2, CFLAR, NEDD4L, ATG5, SOD1, GLUL
Column: Table1.xlsx-Sheet1-Unnamed_27

Genes (13): INSR, DHCR24, DNMT3B, EDN3, DNMT3A, UBC, ECH1, DRD3, TM7SF2, CYP27B1, LBR, IGF2, CAT
Column: Table1.xlsx-Sheet1-Unnamed_28

Genes (32): DDAH1, SDS, GSN, NT5E, CLDN1, DDAH2, DNMT3A, CDK4, DRD4, TJP2, SOD1, NT5C, CFLAR, NOTCH1, FLT3, HDAC2, TNFSF11, RAN, REST, PROC, VDR, AKT1, MAPK1, CAT, SMAD3, DNMT3B, AXL, TNFRSF11A, CAD, NT5M, TGFB1, GLUL
Column: Table1.xlsx-Sheet1-Unnamed_29

Paper: PMC11232491
